Paper: PMC6434390
Source: Rummagene, which extracts columns of genes from supplementary tables. Genes are given as human symbols even where the study used another organism, and not in the table's order.

Column: bsr-39-bsr20181665.nxml--Gene_name
Caption: cytokines/chemokines had a VIP > 1 and were considered important for the group separation (**Table 6**)  Cytokines/chemokines with VIP value > 1 that were significant for group separation (patients compared with controls)IL-21FractalkineIL-17FIL-7IL-1RAIL-2IL-29GRO-αIL-18MDCEPOIL-8IL-17CIL-4IL-23IL-17DIL-2Rα
Genes (11): APOA1, APOA2, APOC3, APOF, APOL1, C3, CLU, PLA2G7, PLTP, PON3, SERPINA3

Column: bsr-39-bsr20181665.nxml--Protein_name
Genes (9): EPO, IFNL1, IL17C, IL17D, IL17F, IL18, IL2, IL4, IL7
